Paper: PMC8317371
Gene lists read by software from the paper's tables and supplementary files (Rummagene). Names were converted to human gene symbols, whatever the organism studied; row order is not kept.

Column: 40814_2021_Article_889.nxml--Code
Caption: female and half (n = 6) of them were divorced. The median age was 37.**5**  Sociodemographic characteristics of focus group participants (group IPT counsellors)C1C2C3C4C5C6
Genes (5): C2, C3, C4A, C5, C6
